Paper: PMC13719880 (part 1 of 2)
Gene lists read by software from the paper's tables and supplementary files (Rummagene). Names were converted to human gene symbols, whatever the organism studied; row order is not kept.

Column: 10142_2026_2079_MOESM2_ESM.xlsx-S1_LRG_catalog-raw; 10142_2026_2079_MOESM2_ESM.xlsx-S1_LRG_catalog-fixed
Genes (319): ACAT2, ACIN1, ADAR, ADNP, AHNAK, ALB, ALDH1A1, ALDOA, ALDOB, ALYREF, ARGLU1, ARID1A, ARID3A, ARID3B, ARPP19, BCLAF1, BOLA2, BRD4, BTF3, BZW1, BZW2, C19orf53, CACYBP, CALD1, CALM1, CALML5, CALR, CBR1, CBX3, CBX5, CCNA2, CCT5, CD2BP2, CDC5L, CDV3, CDYL, CEBPZ, CFDP1, CHD4, CHERP, CNN2, CNN3, COPS4, CRABP2, CSRP1, CSRP2, CWC15, DDX17, DDX18, DDX21, DDX39A, DDX39B, DDX3X, DDX41, DDX42, DDX46, DDX5, DECR1, DFFA, DHRS7, DHX16, DHX9, EAF1, ECHDC1, EDF1, EEF1A1, EEF1G, EEF2, EHMT2, EIF3D, EIF3J, EIF4G1, EIF4G2, EIF4H, EMG1, ENO1, ENSA, EP300, FABP5, FAM50A, FKBP3, FLYWCH2, FUBP1, G6PD, GAPDH, GATAD2A, GATAD2B, GFAP, GIGYF2, GTF2F1, GTF2I, H1-2, H1-3, H1-5, H2AJ, H2AX, H2AZ1, H2AZ2, H2BC12, H2BC13, H2BC14, H2BC15, H2BC17, H2BC18, H2BC21, H2BC26, H2BC3, H2BC5, H2BC9, H3-3A, H3C1, H3C15, H4C1, HCFC1, HDAC1, HDAC2, HDAC3, HDGF, HDGFL2, HEXIM1, HLTF, HMGA1, HMGB1, HMGN1, HMGN2, HMGN3, HMGN4, HNRNPA1, HNRNPC, HNRNPD, HNRNPF, HNRNPH1, HNRNPK, HNRNPL, HNRNPM, HNRNPU, HSDL2, HSPE1, IARS2, IFI16, IK, IKZF1, ILF2, ILF3, IRF2BP2, JMJD1C, JPT1, JPT2, KHDRBS1, KHSRP, KIF2C, KRT1, KRT10, LAP3, LCP1, LDHB, LEMD3, LGALS1, LRPPRC, LSP1, MAGOH, MAGOHB, MAP2K4, MAPRE1, MBD2, MBP, MDC1, MKI67, MNDA, MPHOSPH6, MSN, MTA1, MTA2, MYH13, NCDN, NEFL, NHLRC2, NOC3L, NOLC1, NONO, NOP2, NPM1, NSUN2, NUCKS1, NUCLEOLIN, NUDT21, NUDT5, NUP133, NUP50, PABPC1, PABPN1, PAK2, PARP1, PCBP1, PCBP2, PCMT1, PCNP, PDAP1, PDLIM1, PES1, PFKM, PFKP, PFN1, PGK1, PHC3, PHF6, PKM, POLDIP3, PPIA, PPIL4, PPM1G, PPP1CB, PPP1CC, PPP1R2B, PRAM1, PRCC, PRDX1, PRKDC, PRPF6, PSMA7, PSMC1, PSME3IP1, PTBP1, PTMA, RACGAP1, RALYL, RAN, RANBP2, RB1, RBM10, RBM14, RBM17, RBM25, RBM39, RBMX, RCC2, RECQL, RFC1, RFC4, RIMS1, RPA1, RPL13, RPL14, RPL22, RPL24, RPL29, RPL5, RPS11, RPS23, RPS27A, RRP1B, RSL1D1, S100A11, S100A4, S100A6, SAFB, SARNP, SATB1, SET, SF3A1, SF3B1, SFPQ, SH3GL1, SIRT1, SIRT2, SIRT3, SMARCA5, SMARCC1, SMARCC2, SMC3, SNRPA1, SOD1, SPR, SRP14, SRRM1, SRRM2, SSB, STMN1, SUB1, SUMO2, TCOF1, TERF2, THOC2, THRAP3, THUMPD1, TKT, TMA7, TMPO, TMSB4X, TOP2B, TP53, TPM4, TPR, TRIM28, TRIR, TSSC4, U2AF2, U2SURP, UBE2E1, UBE2M, UPF1, VARS1, VIM, WAS, WBP11, WDR33, WIZ, XPO5, XRCC4, YLPM1, ZC3H18, ZC3H4, ZMYM3, ZNF207, ZNF280C, ZNF706, ZNFX1, ZRANB2, ZYX

Column: 10142_2026_2079_MOESM2_ESM.xlsx-S1_LRG_catalog-canonical
Genes (320): ACAT2, ACIN1, ADAR, ADNP, AHNAK, ALB, ALDH1A1, ALDOA, ALDOB, ALYREF, ARGLU1, ARID1A, ARID3A, ARID3B, ARPP19, BCLAF1, BOLA2, BRD4, BRD8, BTF3, BZW1, BZW2, C19orf53, CACYBP, CALD1, CALM1, CALML5, CALR, CBR1, CBX3, CBX5, CCNA2, CCT5, CD2BP2, CDC5L, CDV3, CDYL, CEBPZ, CFDP1, CHD4, CHERP, CNN2, CNN3, COPS4, CRABP2, CSRP1, CSRP2, CWC15, DDX17, DDX18, DDX21, DDX39A, DDX39B, DDX3X, DDX41, DDX42, DDX46, DDX5, DECR1, DFFA, DHRS7, DHX16, DHX9, EAF1, ECHDC1, EDF1, EEF1A1, EEF1G, EEF2, EHMT2, EIF3D, EIF3J, EIF4G1, EIF4G2, EIF4H, EMG1, ENO1, ENSA, EP300, FABP5, FAM50A, FKBP3, FLYWCH2, FUBP1, G6PD, GAPDH, GATAD2A, GATAD2B, GFAP, GIGYF2, GTF2F1, GTF2I, H1-2, H1-3, H1-5, H2AJ, H2AX, H2AZ1, H2AZ2, H2BC12, H2BC13, H2BC14, H2BC15, H2BC17, H2BC18, H2BC21, H2BC26, H2BC3, H2BC5, H2BC9, H3-3A, H3C1, H3C15, H4C1, HCFC1, HDAC1, HDAC2, HDAC3, HDGF, HDGFL2, HEXIM1, HLTF, HMGA1, HMGB1, HMGN1, HMGN2, HMGN3, HMGN4, HNRNPA1, HNRNPC, HNRNPD, HNRNPF, HNRNPH1, HNRNPK, HNRNPL, HNRNPM, HNRNPU, HSDL2, HSPE1, IARS2, IFI16, IK, IKZF1, ILF2, ILF3, IRF2BP2, JMJD1C, JPT1, JPT2, KHDRBS1, KHSRP, KIF2C, KRT1, KRT10, LAP3, LCP1, LDHB, LEMD3, LGALS1, LRPPRC, LSP1, MAGOH, MAGOHB, MAP2K4, MAPRE1, MBD2, MBP, MDC1, MKI67, MNDA, MPHOSPH6, MSN, MTA1, MTA2, MYH13, NCDN, NEFL, NHLRC2, NOC3L, NOLC1, NONO, NOP2, NPM1, NSUN2, NUCKS1, NUCLEOLIN, NUDT21, NUDT5, NUP133, NUP50, PABPC1, PABPN1, PAK2, PARP1, PCBP1, PCBP2, PCMT1, PCNP, PDAP1, PDLIM1, PES1, PFKM, PFKP, PFN1, PGK1, PHC3, PHF6, PKM, POLDIP3, PPIA, PPIL4, PPM1G, PPP1CB, PPP1CC, PPP1R2B, PRAM1, PRCC, PRDX1, PRKDC, PRPF6, PSMA7, PSMC1, PSME3IP1, PTBP1, PTMA, RACGAP1, RALYL, RAN, RANBP2, RB1, RBM10, RBM14, RBM17, RBM25, RBM39, RBMX, RCC2, RECQL, RFC1, RFC4, RIMS1, RPA1, RPL13, RPL14, RPL22, RPL24, RPL29, RPL5, RPS11, RPS23, RPS27A, RRP1B, RSL1D1, S100A11, S100A4, S100A6, SAFB, SARNP, SATB1, SET, SF3A1, SF3B1, SFPQ, SH3GL1, SIRT1, SIRT2, SIRT3, SMARCA5, SMARCC1, SMARCC2, SMC3, SNRPA1, SOD1, SPR, SRP14, SRRM1, SRRM2, SSB, STMN1, SUB1, SUMO2, TCOF1, TERF2, THOC2, THRAP3, THUMPD1, TKT, TMA7, TMPO, TMSB4X, TOP2B, TP53, TPM4, TPR, TRIM28, TRIR, TSSC4, U2AF2, U2SURP, UBE2E1, UBE2M, UPF1, VARS1, VIM, WAS, WBP11, WDR33, WIZ, XPO5, XRCC4, YLPM1, ZC3H18, ZC3H4, ZMYM3, ZNF207, ZNF280C, ZNF706, ZNFX1, ZRANB2, ZYX

Column: 10142_2026_2079_MOESM2_ESM.xlsx-S1_LRG_catalog-train_row
Genes (280): ACAT2, ACIN1, ADAR, ADNP, AHNAK, ALB, ALDH1A1, ALDOA, ALDOB, ALYREF, ARID1A, ARID3A, BCLAF1, BOLA2, BRD4, BRD8, BTF3, BZW1, BZW2, CACYBP, CALD1, CALM1, CALML5, CALR, CBR1, CBX3, CBX5, CCNA2, CCT5, CD2BP2, CDC5L, CDV3, CDYL, CEBPZ, CFDP1, CHD4, CHERP, CNN2, CNN3, COPS4, CRABP2, CSRP1, CSRP2, DDX17, DDX18, DDX21, DDX39A, DDX3X, DDX41, DDX42, DDX46, DDX5, DECR1, DFFA, DHRS7, DHX16, DHX9, EAF1, ECHDC1, EDF1, EEF1A1, EEF1G, EEF2, EHMT2, EIF4G1, EIF4G2, EIF4H, EMG1, ENO1, ENSA, EP300, FABP5, FAM50A, FKBP3, FUBP1, G6PD, GAPDH, GATAD2A, GATAD2B, GFAP, GTF2F1, GTF2I, H1-2, H1-3, H1-5, H2AJ, H2AX, H2AZ1, H2AZ2, H2BC12, H2BC13, H2BC14, H2BC15, H2BC17, H2BC18, H2BC21, H2BC26, H2BC3, H2BC5, H2BC9, H3-3A, H3C1, H4C1, HCFC1, HDAC1, HDAC2, HDAC3, HDGF, HEXIM1, HMGA1, HMGB1, HMGN1, HMGN2, HMGN3, HMGN4, HSDL2, HSPE1, IARS2, IFI16, IK, ILF2, ILF3, IRF2BP2, JMJD1C, JPT1, KHDRBS1, KHSRP, KIF2C, KRT1, KRT10, LAP3, LCP1, LDHB, LEMD3, LGALS1, LRPPRC, LSP1, MAGOH, MAP2K4, MAPRE1, MBD2, MBP, MDC1, MKI67, MNDA, MPHOSPH6, MSN, MTA1, MTA2, MYH13, NCDN, NEFL, NHLRC2, NOC3L, NOLC1, NONO, NPM1, NSUN2, NUCKS1, NUCLEOLIN, NUDT21, NUDT5, NUP133, NUP50, PABPC1, PABPN1, PAK2, PARP1, PCBP1, PCBP2, PCMT1, PCNP, PDAP1, PDLIM1, PES1, PFKM, PFKP, PFN1, PGK1, PHC3, PHF6, PKM, POLDIP3, PPIA, PPIL4, PPM1G, PPP1CB, PPP1CC, PPP1R2B, PRAM1, PRCC, PRDX1, PRKDC, PSMC1, PTBP1, PTMA, RACGAP1, RAN, RANBP2, RB1, RBM10, RBM14, RBM17, RBM25, RBM39, RBMX, RCC2, RECQL, RFC1, RFC4, RIMS1, RPA1, RPL13, RPL14, RPL22, RPL24, RPL29, RPL5, RPS11, RPS23, RPS27A, RSL1D1, S100A11, S100A4, S100A6, SAFB, SATB1, SET, SF3A1, SF3B1, SFPQ, SH3GL1, SIRT1, SIRT2, SIRT3, SMARCA5, SMARCC1, SMARCC2, SMC3, SNRPA1, SOD1, SPR, SRP14, SRRM1, SRRM2, SSB, STMN1, SUB1, SUMO2, TCOF1, TERF2, THOC2, THRAP3, THUMPD1, TKT, TMA7, TMPO, TMSB4X, TOP2B, TP53, TPM4, TPR, TRIM28, TSSC4, U2AF2, U2SURP, UBE2E1, UBE2M, VARS1, VIM, WAS, WBP11, WDR33, XPO5, XRCC4, ZMYM3, ZNF207, ZNF706, ZNFX1, ZYX

Column: 10142_2026_2079_MOESM2_ESM.xlsx-S2_DEG_LRG_66-gene; 10142_2026_2079_MOESM2_ESM.xlsx-S2_DEG_LRG_66-canonical
Genes (66): ACIN1, ALDOA, ARID1A, BCLAF1, BOLA2, BZW2, CALM1, CALR, CBR1, CCT5, CD2BP2, CDV3, CEBPZ, CHD4, COPS4, CSRP2, DDX18, DDX21, DDX3X, DDX41, DFFA, DHRS7, EAF1, EDF1, EHMT2, FAM50A, GAPDH, GATAD2B, H1-2, H1-5, H2AJ, H2BC12, H2BC21, H2BC5, HMGB1, HMGN1, HMGN4, IRF2BP2, JMJD1C, LGALS1, MAP2K4, MDC1, MSN, NOC3L, NSUN2, NUP50, PABPC1, PABPN1, PFKM, PKM, PRDX1, RACGAP1, RANBP2, RFC4, RPA1, RPL14, S100A4, SH3GL1, SIRT1, SMC3, SOD1, STMN1, TKT, TMA7, TMSB4X, ZYX

Column: 10142_2026_2079_MOESM2_ESM.xlsx-S3_funnel_25-canonical; 10142_2026_2079_MOESM2_ESM.xlsx-S3_funnel_25-gene
Genes (25): ALDOA, BZW2, CALM1, CD2BP2, CEBPZ, COPS4, CSRP2, DHRS7, H2BC21, HMGN4, JMJD1C, MSN, PABPC1, PFKM, PKM, RACGAP1, RFC4, RPL14, S100A4, SIRT1, SOD1, STMN1, TKT, TMSB4X, ZYX

Column: 10142_2026_2079_MOESM2_ESM.xlsx-S7a_geneformer_delete-gene; 10142_2026_2079_MOESM2_ESM.xlsx-S7a_geneformer_delete-ensembl; 10142_2026_2079_MOESM2_ESM.xlsx-S7b_geneformer_overexpress-gene; 10142_2026_2079_MOESM2_ESM.xlsx-S7b_geneformer_overexpress-ensembl
Genes (57): ACIN1, ARID1A, BCLAF1, BOLA2, BZW2, CALM1, CALR, CBR1, CCT5, CD2BP2, CDV3, CEBPZ, CHD4, COPS4, CSRP2, DDX18, DDX21, DDX3X, DDX41, DFFA, DHRS7, EAF1, EDF1, EHMT2, FAM50A, GAPDH, GATAD2B, HMGB1, HMGN1, HMGN4, IRF2BP2, JMJD1C, LGALS1, MAP2K4, MDC1, MSN, NOC3L, NSUN2, NUP50, PABPC1, PABPN1, PFKM, PRDX1, RACGAP1, RANBP2, RFC4, RPA1, RPL14, S100A4, SH3GL1, SIRT1, SMC3, SOD1, STMN1, TKT, TMSB4X, ZYX

Column: 10142_2026_2079_MOESM2_ESM.xlsx-S8a_KnK_SIRT1_profile-gene
Genes (1908): A2M, ABCA10, ABCA12, ABCA13, ABCA9, ABCB1, ABCB11, ABCB4, ABCC3, ABCC4, ABCD3, ABCG2, ABHD3, ABLIM1, ABLIM3, ABTB2, ABTB3, ACAA2, ACER1, ACIN1, ACKR3, ACOT12, ACSL1, ACSL4, ACSL5, ACSM1, ACSS2, ACSS3, ACTA2, ACVR1C, ADAMTS16, ADAMTS17, ADAMTS19, ADAMTS3, ADAMTS6, ADAMTSL3, ADARB2, ADCY8, ADGB, ADGRD1, ADGRG5, ADGRV1, ADH1A, ADH1B, ADH4, ADH7, ADRA1A, ADRA1B, AFF3, AFG2A, AGBL3, AGPAT5, AHR, AHRR, AK5, AK7, AK9, AKAIN1, AKR1B10, AKR1C1, AKR1C2, AKR1C3, AKR1C4, AKR1D1, ALAS1, ALCAM, ALDH1A1, ALDH1A2, ALDH1L1, ALDOA, ALDOB, ALK, ALPK2, AMACR, AMDHD1, AMMECR1, AMN1, AMOT, AMZ1, ANAPC10, ANG, ANGPT2, ANGPTL3, ANGPTL4, ANGPTL7, ANGPTL8, ANK3, ANKFN1, ANKH, ANKRD1, ANKRD18A, ANKRD29, ANKRD44, ANKRD45, ANKRD53, ANKRD6, ANKRD7, ANKS1B, ANKUB1, ANLN, ANO3, ANO5, ANTXR2, AP1M2, APBA1, APBB1IP, APOA5, APOL3, APOL5, APOLD1, AQP9, ARFGEF3, ARHGAP10, ARHGAP11A, ARHGAP18, ARHGAP20, ARHGAP22, ARHGAP24, ARHGAP25, ARHGAP26, ARHGEF28, ARHGEF38, ARHGEF4, ARID1A, ARID5B, ARL13B, ARL15, ARL4D, ARMC12, ARMC3, ARMCX4, ARPP21, ARRB1, ARRDC3, ARRDC4, ARSB, ARSF, ARSI, ARSJ, ASCL1, ASPH, ASPM, ASS1, ASXL3, ATAD2, ATAD5, ATF5, ATG10, ATL1, ATP10B, ATP11C, ATP1B1, ATP2B4, ATP2C2, ATP6V1E2, ATP6V1G2, ATP8A1, ATP8B4, AURKB, AUTS2, AVEN, B3GALNT1, B3GAT1, B3GNT9, B4GALT6, BAAT, BABAM2, BACH1, BACH2, BAMBI, BANF2, BARD1, BBOX1, BBX, BCAS1, BCLAF1, BEST4, BEX2, BEX5, BHLHE40, BHLHE41, BHMT, BICC1, BICD1, BICDL1, BICDL2, BIRC3, BMAL2, BMP2, BOLA2, BRCA1, BRCA2, BRIP1, BRMS1L, BRSK1, BSPRY, BTBD8, BTBD9, BUB1B, BZW2, C10orf67, C10orf90, C11orf65, C11orf97, C12orf56, C16orf89, C1QB, C1QTNF7, C1orf54, C20orf144, C20orf203, C3orf85, C6orf58, C9, CA1, CA2, CA3, CAB39L, CABYR, CACHD1, CACNA1D, CACNA1E, CACNA2D1, CACNB4, CADM1, CADM2, CALB1, CALCB, CALHM6, CALM1, CALR, CAMK1D, CAMKMT, CAMSAP2, CAP2, CAPN12, CAPN13, CAPS2, CASR, CATSPERB, CATSPERE, CAV2, CBLN4, CBR1, CBX2, CC2D2B, CCDC126, CCDC138, CCDC141, CCDC144A, CCDC146, CCDC148, CCDC15, CCDC170, CCDC171, CCDC187, CCDC198, CCDC3, CCDC38, CCDC68, CCDC7, CCDC73, CCDC81, CCDC91, CCL19, CCL20, CCL27, CCN2, CCNB3, CCND2, CCNJL, CCR10, CCT5, CD226, CD24, CD2BP2, CD36, CD38, CDC25C, CDC45, CDC6, CDCA5, CDH1, CDH15, CDH17, CDH2, CDH20, CDIN1, CDK6, CDKL4, CDKL5, CDKN1A, CDKN2D, CDS1, CDV3, CEACAM20, CEBPD, CEBPZ, CELF5, CEMIP2, CENPE, CENPF, CENPI, CENPK, CENPP, CENPU, CEP112, CEP128, CEP15, CEP55, CEP85L, CERS6, CFAP119, CFAP161, CFAP206, CFAP20DC, CFAP221, CFAP299, CFAP43, CFAP47, CFAP70, CFAP74, CFAP77, CFAP91, CFAP96, CFD, CFHR3, CFHR4, CFHR5, CFTR, CGNL1, CHAF1B, CHD4, CHEK1, CHI3L1, CHL1, CHODL, CHRM3, CHST11, CHST14, CHST5, CHST9, CHSY3, CIDEA, CIMIP6, CITED2, CKAP2L, CKB, CLDN10, CLDN16, CLDN2, CLEC19A, CLEC3B, CLIP4, CLMB, CLNK, CLSPN, CLTCL1, CMSS1, CMTM4, CMYA5, CNGA1, CNKSR2, CNNM1, CNTN3, CNTNAP2, CNTNAP3B, COL13A1, COL19A1, COL26A1, COL28A1, COL4A3, COL4A4, COL4A5, COL5A2, COL5A3, COL6A2, COLEC10, COPG2, COPS4, CORO2B, COXFA4L3, CP, CPB1, CPD, CPE, CPEB4, CPM, CPNE4, CPS1, CPT1A, CREB5, CREM, CRIM1, CRP, CRPPA, CRY1, CSMD1, CSRNP3, CSRP2, CSTA, CSTPP1, CTH, CTNNA3, CTNND2, CTTNBP2, CTXND1, CUEDC1, CUX2, CUZD1, CWC27, CXCL1, CXCL10, CXCL2, CXCL3, CXCL8, CXorf58, CYBRD1, CYFIP2, CYP1A1, CYP1A2, CYP2A6, CYP2A7, CYP2B6, CYP2C19, CYP2C8, CYP2E1, CYP3A4, CYP3A43, CYP3A5, CYP3A7, CYP46A1, CYP4X1, CYP51A1, CYP7A1, CYP7B1, CYRIA, DAAM2, DAB1, DAB2IP, DAPK2, DCC, DCDC2, DCHS2, DCST1, DDAH1, DDB2, DDIT4, DDX10, DDX18, DDX21, DDX3X, DDX4, DDX41, DDX60, DDX60L, DEPP1, DFFA, DGKB, DGKH, DGKI, DHRS2, DHRS7, DHRS7B, DIAPH3, DIPK1A, DIPK2A, DISP1, DKK2, DLC1, DLEU7, DLG2, DLGAP2, DNAAF3, DNAH11, DNAH14, DNAH6, DNAI7, DNAJB13, DNM3, DOCK10, DOCK11, DOCK8, DOK6, DOLK, DOP1B, DPF3, DPH6, DPP10, DPP4, DPY19L3, DPYSL2, DRC11, DRC8, DSCAML1, DSE, DSEL, DSG1, DSG4, DTL, DTNA, DTNBP1, DTWD2, DUSP1, DUSP10, DUSP16, DYNC2H1, DYNLRB2, DYNLT5, DYSF, DZANK1, DZIP1, E2F1, E2F3, E2F5, E2F7, E2F8, EAF1, EAF2, EBF1, EDA2R, EDF1, EEF1A2, EEIG1, EEPD1, EFCAB11, EFCAB6, EFCAB8, EFHC2, EFHD1, EFNA5, EGF, EGLN3, EGR1, EHF, EHMT2, EIF4E3, ELAPOR2, ELF3, ELFN2, ELMOD1, ELN, ELOVL2, ELOVL6, EME1, EML6, ENAH, ENKUR, ENOX1, ENOX2, ENPP2, ENPP3, ENTPD1, ENTREP1, ENTREP2, EPB41, EPB41L1, EPB41L4A, EPHA4, EPHA6, EPHB1, EPM2A, EPSTI1, ERAS, ERBB4, ERC2, ERICH2, ERRFI1, ESPL1, ESR1, ESRP1, ESRRG, ETNPPL, ETV1, ETV7, EVA1C, EVC, EVC2, EXO1, EXT1, EYA2, EYA4, EYS, EZH2, F8, FAAH2, FABP1, FABP6, FADS1, FADS2, FAM107B, FAM110B, FAM111B, FAM117B, FAM13C, FAM151B, FAM167A, FAM169A, FAM171A1, FAM241A, FAM24B, FAM3B, FAM50A, FAM81A, FAM9B, FANCI, FAR1, FASN, FAT1, FBLN7, FBP1, FBXO15, FBXO16, FBXO27, FBXO32, FCAMR, FDFT1, FGB, FGD6, FGF1, FGF12, FGF13, FGF14, FGF2, FGF21, FGF22, FGFR2, FGG, FGL1, FHIP1A, FHIT, FHL2, FIGN, FILIP1L, FIRRM, FKBP5, FKBP7, FLACC1, FLRT3, FLVCR2, FMN1, FMNL2, FMO1, FN1, FNIP2, FOLR2, FOS, FOXN4, FOXO1, FOXO3, FOXP2, FOXP3, FPR1, FREM2, FRMD3, FRMD6, FRY, FSD1L, FST, FSTL1, FSTL3, FSTL4, FSTL5, FTH1, FTL, FUT8, G0S2, G6PC1, GAB2, GABPB1, GABRB1, GABRB3, GABRG3, GADD45B, GADD45G, GALNT10, GALNT18, GALNTL6, GAN, GAPDH, GAPDHS, GAS2L3, GASK1A, GASK1B, GATAD2B, GBE1, GBP2, GCH1, GCK, GCNT1, GDA, GDAP1, GDF15, GDPD1, GDPD4, GFOD1, GFRA1, GGH, GHR, GINS1, GK, GLB1L2, GLCCI1, GLCE, GLDC, GLIS3, GLS2, GLT1D1, GLUD1, GLUL, GM2A, GMDS, GMIP, GNA12, GNA14, GNAO1, GNAZ, GNG12, GNGT1, GNMT, GOLM1, GOT1, GPAM, GPAT3, GPC3, GPC5, GPC6, GPD2, GPHN, GPR135, GPR137B, GPR137C, GPR158, GPR39, GPR68, GPRC5B, GPRIN3, GPT2, GPX2, GREB1, GREB1L, GREM2, GRHL2, GRIA3, GRID1, GRID2, GRIK2, GRIN2A, GRIN2D, GRIN3A, GRK3, GRK7, GRM1, GRM5, GRM8, GSTA1, GSTA2, GSTCD, GTF2IRD1, GUCA2B, GUCY1A1, GUCY1A2, GZMB, GZMH, H1-0, H1-10, H1-2, H1-5, H2AC6, H2AC7, H2AJ, H2BC12, H2BC21, H2BC5, H4C8, HAL, HAMP, HAVCR1, HBEGF, HCN1, HDC, HDX, HECTD2, HECW2, HELLS, HEPACAM, HES1, HESX1, HHAT, HIPK4, HIVEP1, HIVEP2, HIVEP3, HJURP, HK1, HKDC1, HLF, HMCN1, HMCN2, HMGB1, HMGCR, HMGCS1, HMGCS2, HMGN1, HMGN4, HMGN5, HMMR, HMSD, HNRNPA1L3, HOMER1, HORMAD2, HPGD, HPR, HPS5, HRG, HS3ST3B1, HS6ST1, HSD11B1, HSD17B13, HSD17B2, HSF2BP, HTR3E, HTR4, HYDIN, IAPP, ICA1, ID1, ID2, ID3, IDO2, IFI27L1, IFI27L2, IFI6, IFIT2, IFT80, IGF1, IGF2BP2, IGFBP1, IGFBP2, IGSF1, IGSF11, IGSF3, IKBIP, IKZF2, IL12RB2, IL17RE, IL18, IL1RAP, IL1RAPL1, IL1RAPL2, IL20RB, IL23A, IL27RA, IL32, IL4I1, IL7, INAVA, INCENP, INHBA, INPP5F, INSIG1, INTU, IP6K3, IPCEF1, IQCH, IQCJ-SCHIP1, IQCK, IQCM, IRAK1BP1, IRAK2, IRF1, IRF2BP2, IRGM, IRS2, IRX3, ISM1, ITGA7, ITGAM, ITGAV, ITGB6, ITPKC, ITPR1, JAKMIP2, JAKMIP3, JAZF1, JDP2, JMJD1C, JPH1, JUN, JUNB, KANK4, KBTBD8, KCNAB2, KCNB1, KCNC1, KCND3, KCNE1, KCNH8, KCNJ3, KCNJ4, KCNK1, KCNK12, KCNK13, KCNK5, KCNMA1, KCNMB2, KCNN2, KCNS3, KCNT2, KCTD1, KCTD12, KCTD16, KDM4D, KEL, KIAA0825, KIAA1328, KIAA1755, KIF11, KIF17, KIF18A, KIF21B, KIF24, KIF26B, KIF2A, KIF3A, KIF4A, KIF6, KLHL13, KLHL29, KLHL32, KLRD1, KMO, KNTC1, KRT20, KSR2, L3MBTL3, LAMA3, LAMA4, LARGE1, LBP, LBX2, LDHB, LDLR, LDLRAD3, LEAP2, LEFTY1, LEKR1, LEPR, LEPROTL1, LETM2, LGALS1, LGALS3, LGALS4, LGR5, LHX4, LHX9, LIMA1, LIMCH1, LIMS1, LIN52, LIN7A, LIN9, LIPC, LIPE, LIPG, LMLN, LNX1, LONRF2, LPA, LPCAT2, LPGAT1, LRAT, LRATD1, LRCOL1, LRFN5, LRGUK, LRMDA, LRP1B, LRP2, LRRC1, LRRC32, LRRC63, LRRC8D, LRRC9, LRRD1, LRRIQ3, LRRK2, LRRTM3, LRRTM4, LRTM3, LSS, LTBP1, LTBP2, LURAP1L, LUZP2, LVRN, LYPD6, MACROD2, MACROH2A2, MAGED1, MAGI2, MAML2, MAML3, MAN1C1, MAOA, MAP10, MAP2K4, MAP2K6, MAP3K13, MAP3K19, MAP3K20, MAP3K21, MAP3K5, MAP3K9, MAP7D2, MAPK10, MAPK4, MAST1, MAST4, MBOAT1, MCM10, MCM3, MCTP2, MDC1, MDK, MDM2, ME1, MED12L, MEGF10, MEGF9, MEI4, MEIKIN, MEIS1, MEIS2, MELK, MEOX2, MEPE, MERTK, MFNG, MFSD2A, MGAM, MGAT4C, MGLL, MID1, MID2, MIPOL1, MITF, MKI67, MKRN3, MLIP, MLLT3, MME, MMP24, MMS22L, MOB1B, MOB3B, MPP7, MPPED1, MPPED2, MRAS, MRC1, MROH2A, MROH9, MRTFA, MSMO1, MSN, MSX1, MT1E, MT1H, MT1M, MT1X, MTAP, MTCL2, MTCP1, MTERF1, MTFR2, MTHFD1L, MTHFD2L, MTMR8, MTUS2, MUC13, MUC3A, MVB12B, MVD, MX1, MYBL1, MYBL2, MYEF2, MYL7, MYLK3, MYLK4, MYO16, MYO1E, MYO3B, MYO7B, MYOCD, MYOF, MYOM1, MYOM2, MYOM3, MYPN, MYRFL, MYRIP, NAALADL2, NAMPT, NANOS1, NANP, NAPEPLD, NAT16, NAV2, NAV3, NBEA, NCALD, NCAM2, NCEH1, NCKAP5, NCMAP, NCR3, NCS1, NDC1, NDRG1, NDST3, NDUFAF2, NEB, NEBL, NECAB2, NEDD4, NEDD4L, NEGR1, NEK10, NEK5, NELL2, NEXN, NFATC2, NIBAN3, NICOL1, NINJ2, NIPAL2, NKAIN2, NKAPL, NKD1, NLGN4X, NLGN4Y, NLN, NLRP14, NMNAT3, NNMT, NOC3L, NOCT, NOL4, NOS1AP, NOS2, NOTCH3, NOTUM, NPAS2, NPAS3, NPHP4, NPNT, NR0B2, NR6A1, NREP, NRG1, NRG2, NRG4, NRIP1, NRIP3, NRP1, NRSN1, NRXN3, NSD2, NSG2, NSUN2, NTN1, NUBPL, NUDT1, NUP50, NUSAP1, NWD2, NXNL1, NXPE1, OAS1, OAS3, OASL, OAT, ODAD2, OLFM2, OPHN1, OPTN, ORC6, ORM1, OSBP2, OSBPL1A, OSBPL3, OSBPL6, OSGIN1, OSMR, OTC, OTUD7A, P2RY12, P4HA1, PABPC1, PABPN1, PACRG, PACS1, PADI1, PADI4, PAG1, PAIP2B, PAK1, PALLD, PANK1, PANX2, PAPLN, PAPPA2, PARD6A, PARPBP, PARVA, PARVB, PATL2, PAX5, PBK, PBX1, PBX3, PCDH9, PCDHGB7, PCK1, PCLAF, PCLO, PCOLCE2, PCP4L1, PCSK5, PCSK6, PDE11A, PDE3A, PDE4B, PDE4D, PDE7B, PDF, PDGFA, PDGFC, PDGFRA, PDK4, PDX1, PEAK1, PEG10, PELI1, PELI2, PER3, PFKM, PGGHG, PGM2, PHKA1, PHLPP2, PHYHIPL, PID1, PIGK, PIK3AP1, PINLYP, PIP4K2A, PIR, PITPNC1, PIWIL1, PIWIL4, PKD1L1, PKD1L3, PKHD1, PKIA, PKIB, PKN3, PLA2G2A, PLA2G4C, PLAG1, PLAGL1, PLBD1, PLCB1, PLCD4, PLCG2, PLCH2, PLCL2, PLCZ1, PLD1, PLD5, PLEKHA2, PLEKHA7, PLEKHG1, PLEKHN1, PLIN2, PLOD2, PLPP1, PLPP3, PLPPR1, PLS3, PLSCR2, PLXNA4, POF1B, POLA1, POLA2, POLQ, POLR3G, POU2F1, POU6F2, PPA1, PPARD, PPARG, PPARGC1A, PPIP5K1, PPM1E, PPM1L, PPP1R1C, PPP1R36, PPP1R3B, PPP1R3C, PPP1R3G, PPP1R9A, PPP2R3A, PPP4R4, PRAG1, PRAMEF10, PRAMEF33, PRB2, PRDM16, PRDX1, PRELID2, PRIM2, PRKAA2, PRKACB, PRKAG2, PRKAG3, PRKAR1B, PRKCE, PRKCH, PRKD1, PRKG1, PRKG2, PRKN, PRODH, PROX1, PRRG1, PRRX1, PRSS3, PRSS51, PRTFDC1, PSD3, PSMA8, PTCHD1, PTCHD4, PTGFR, PTGR1, PTH2R, PTP4A1, PTPRD, PTPRG, PTPRM, PTPRT, PWWP3B, PXDNL, PZP, QTMAN, RAB25, RAB27B, RAB38, RAB3B, RAB3C, RAB3IP, RABEPK, RACGAP1, RAD51B, RALA, RALGPS1, RALYL, RAMP1, RANBP17, RANBP2, RANBP3L, RAPGEF4, RAPGEF5, RASA3, RASD1, RASEF, RASGEF1A, RASGEF1B, RASGRF2, RASSF3, RASSF8, RBBP8, RBL1, RBM20, RBMS1, RBPMS, RCAN1, RCAN2, RECK, RECQL4, REDIC1, RELN, RERGL, RESF1, RET, RETREG1, RFC3, RFC4, RFLNA, RFTN1, RFX2, RFX3, RFX7, RGL1, RGN, RGS16, RGS5, RGSL1, RHBDD1, RHBG, RHEX, RHOB, RHOBTB1, RIBC2, RIC3, RIGI, RIMBP2, RIN2, RND1, RND3, RNF125, RNF128, RNF152, RNF212, RNF24, RNLS, ROBO1, ROBO2, RORA, ROS1, RPA1, RPGR, RPGRIP1L, RPL14, RPS18, RPS19, RPS28, RPS4Y1, RPS6KA6, RPS6KC1, RPUSD2, RRAD, RRAS2, RRM2, RTL9, RTN2, RTN3, RTTN, RUNDC3B, RUNX1, RUSC2, S100A4, S100G, SAA1, SAA2, SAA4, SACK1F, SAMD12, SAMD13, SAMD4A, SAMD5, SAMSN1, SATB2, SAXO2, SCART1, SCD, SCIN, SCLT1, SCML4, SCN11A, SCN2A, SCN3A, SCN9A, SCPEP1, SCUBE2, SDC2, SDCBP2, SDK1, SDS, SEL1L3, SEMA3B, SEMA5A, SEMA6D, SERPINE1, SERTAD2, SERTM2, SESN3, SESTD1, SFRP4, SGCD, SGCE, SGIP1, SGMS2, SGO2, SH3GL1, SH3GL2, SH3KBP1, SH3YL1, SHCBP1, SHISA9, SHLD1, SHOC1, SHROOM3, SIGLEC15, SIK2, SIK3, SIM1, SIPA1L2, SIRAL1, SIRT1, SIX4, SKA1, SKAP2, SLC10A6, SLC11A1, SLC12A1, SLC13A3, SLC16A1, SLC16A10, SLC16A12, SLC16A7, SLC16A9, SLC17A1, SLC17A3, SLC1A1, SLC1A2, SLC1A4, SLC1A5, SLC22A15, SLC22A25, SLC22A3, SLC22A9, SLC23A2, SLC25A12, SLC25A21, SLC25A24, SLC25A33, SLC25A41, SLC26A7, SLC26A8, SLC27A2, SLC28A1, SLC2A1, SLC2A13, SLC2A14, SLC2A9, SLC35G1, SLC36A4, SLC37A1, SLC38A1, SLC38A4, SLC39A12, SLC41A1, SLC41A3, SLC44A3, SLC44A5, SLC45A1, SLC45A2, SLC45A4, SLC49A4, SLC4A4, SLC4A8, SLC5A12, SLC67A1, SLC6A11, SLC6A2, SLC7A13, SLC7A2, SLC8A3, SLC9A2, SLC9C2, SLCO1A2, SLCO1B3, SLCO1C1, SLCO4C1, SLCO5A1, SLFN13, SLFNL1, SLITRK3, SMAD3, SMAD6, SMAD9, SMC1B, SMC3, SMURF1, SMYD2, SMYD3, SNAP25, SNCAIP, SNCG, SNRPN, SNTG1, SNX10, SNX27, SOBP, SOCS2, SOD1, SOD2, SORCS1, SORCS2, SOX4, SOX6, SP4, SPACA7, SPAG16, SPART, SPATA18, SPATA21, SPATA6, SPATA6L, SPATA9, SPC24, SPDL1, SPECC1, SPEGNB, SPHKAP, SPIN3, SPIRE1, SPSB1, SPTBN1, SQLE, SQSTM1, SRD5A1, SRD5A2, SREBF1, SRGAP1, SRGAP3, SRPK1, SRSF12, SSBP2, SSC4D, SSTR2, SSUH2, ST18, ST6GALNAC1, STARD13, STAT1, STAT4, STMN1, STMND1, STON2, STOX2, STPG2, STRIT1, STS, STX3, STXBP4, STXBP5, STXBP6, SUCO, SULF1, SULF2, SULT1B1, SULT1E1, SULT2A1, SUMF1, SUPT3H, SUSD1, SV2B, SVEP1, SVIL, SVOP, SYBU, SYCE1, SYT17, SYT7, SYT8, SYT9, SYTL5, TAC3, TACC1, TACR1, TAF4B, TAFA1, TAFA2, TANC2, TAT, TBC1D1, TBC1D30, TBC1D32, TBC1D9, TBL1Y, TBX3, TC2N, TCF19, TCF7L1, TCIM, TDO2, TDRD15, TECTB, TEDC2, TEKT3, TENM1, TENM2, TENM3, TENT5A, TERB1, TERB2, TESMIN, TEX9, TFCP2L1, TFDP1, TGFB2, THBS1, THRSP, THSD7A, THTPA, TIAM1, TIAM2, TIMP3, TINAGL1, TK1, TKT, TLCD5, TLE2, TLE4, TLL2, TLN2, TM4SF4, TM7SF3, TMC4, TMCC3, TMCO2, TMEFF2, TMEM117, TMEM125, TMEM132D, TMEM150B, TMEM154, TMEM164, TMEM171, TMEM178B, TMEM182, TMEM212, TMEM217, TMEM232, TMEM233, TMEM38A, TMEM45A, TMEM45B, TMEM47, TMEM67, TMPRSS11A, TMPRSS2, TMSB4X, TMTC1, TMTC2, TNC, TNFAIP2, TNFRSF10C, TNFRSF11B, TNFRSF12A, TNFRSF19, TNFSF14, TNIK, TNIP3, TNNI3K, TNNT2, TNR, TOP2A, TOP6BL, TOX3, TP53, TP53BP2, TP53INP1, TP63, TP73, TPBG, TPH2, TPK1, TPM1, TPRG1, TPST1, TRABD2B, TRAF3, TRHDE, TRHR, TRIM22, TRIM29, TRIM55, TRIM61, TRMT9B, TRPC1, TRPC5, TRPC6, TRPM3, TRPM8, TRPS1, TSBP1, TSC22D3, TSGA10, TSHR, TSHZ1, TSHZ2, TSPAN7, TSPAN8, TTC23L, TTC39B, TTC7B, TTC9, TTK, TTLL7, TTN, TUSC3, TWSG1, TXK, TXNIP, TXNRD1, UAP1, UBD, UBE2E2, UBE3D, UGCG, UGDH, UGP2, UGT1A1, UGT2A3, UGT2B10, UGT2B15, UGT2B4, UGT3A1, ULK2, UNC13C, UNC79, UPK1B, UPP2, UPRT, USP31, USP49, USP9Y, UTY, VAV3, VNN1, VRK2, VSTM4, VWA3A, VWCE, WARS2, WASF3, WDHD1, WDPCP, WDR64, WDR72, WDR76, WIPF3, WNK3, WSCD1, WWC1, WWOX, XDH, XKR6, XKR9, XPNPEP2, XRCC2, XRCC4, YPEL2, ZBTB16, ZC2HC1A, ZC3H11D, ZC3H12B, ZC4H2, ZCWPW2, ZDHHC13, ZFP36L2, ZFY, ZFYVE28, ZIC1, ZMAT3, ZNF107, ZNF165, ZNF185, ZNF20, ZNF235, ZNF280B, ZNF324, ZNF341, ZNF385D, ZNF43, ZNF438, ZNF483, ZNF519, ZNF568, ZNF569, ZNF600, ZNF608, ZNF610, ZNF66, ZNF676, ZNF704, ZNF710, ZNF727, ZNF804A, ZNF827, ZNF83, ZNF93, ZNRF3, ZP3, ZPBP, ZPLD1, ZPR1, ZRANB3, ZSWIM5, ZSWIM6, ZYG11A, ZYX
